Gene lists read by software from the paper's tables and supplementary files (Rummagene). Names were converted to human gene symbols, whatever the organism studied; row order is not kept.

Genes (11): ALK, CD34, CD99, CDK4, MDM2, NKX2-2, SMN1, SOX10, STAT6, TLE1, WT1
Column: diagnostics-10-00642.nxml--Unnamed_0
Caption: SOX10, melanocytic markers (e.g., HMB-45, melan-A), cyclin D1, and epithelial markers (e.g., cytokeratin, EMA) (**Table 3**)  Immunohistochemistry of selected retroperitoneal mesenchymal tumorsSMADesminCD34S100 proteinMDM2CDK4STAT6ALKCD99H3K27me3NKX2.2TLE1SOX10WT1HMB-45, melan-ACytokeratin, EMA

Paper: PMC7555595
